Source: Rummagene, which extracts columns of genes from supplementary tables. Genes are given as human symbols even where the study used another organism, and not in the table's order.

Genes (14): ADAMTS18 AHNAK2 AMACR ARFGEF2 CHTF18 EVX1 HNF4A MYH4 PRKAA2 PTPRF PXDN RIMS2 SARM1 TLL1
Column: mmc1.pdf-5-Human_homolog_s

Paper: PMC13785327
